Source: Rummagene, which extracts columns of genes from supplementary tables. Genes are given as human symbols even where the study used another organism, and not in the table's order.

Genes (254): SLC6A17, ACMSD, CITED2, PLK4, NR2F1, STAB2, BRCA1, TOP2A, MYH7, CD8A, SCN4B, HEBP2, ICOS, GPR183, DUSP5, CX3CR1, PSD, SYTL3, THSD4, IGFBP5, RFX2, TXK, ATF3, NANOS1, MYO1B, NIPAL4, RNF157, DHDH, KIF25, ELAPOR1, SOCS2, FRMD5, CCNB3, RHD, CENPW, DNAJC30, RND2, SPC25, ANKRD1, ANO2, LMNB1, DNER, ZNF366, KIF23, CDC45, KNTC1, MELK, GALNT13, ANLN, TESC, ASPM, CKAP2, ACKR5, SLC47A1, CDK18, TK1, VAV3, SLBP, MST1R, TPX2, SDCBP2, LAMB4, CYP21A2, RRM2, ITM2C, FST, ASCL2, MXD3, COL28A1, CDH8, PSD2, MMRN1, PRR5, GPR146, CPNE5, GLUL, ANGPT2, PLCXD1, ST8SIA2, PRR11, PPIL6, CDKN1A, BIRC5, NUF2, KLHL23, CDK1, ASNS, NEK2, HSPA8, KIF20A, SLC27A6, ALPL, GRIK1, NSMF, ITGB3BP, FAM181B, DNA2, ELAPOR2, ARHGAP19, CDCA3, SNAI2, CELA2A, ISM2, NINJ2, DRAM1, ERI2, BORA, IL2RB, CAB39L, CRHR2, MYOC, SLA, SPON1, UBE2C, KCNJ5, DGKQ, AQP3, TRPC6, COL22A1, F2RL2, INHA, CXCR4, EDN2, MUC13, KIF11, CDC26, LYVE1, CENPE, CCNA2, PCSK4, DCTD, DDX11, PCBP4, CUBN, NTRK2, ANGPTL5, GPR157, PBK, ECT2, SH3TC1, MAGI1, GCG, INPP5J, RABIF, TFEC, LGALS12, GJD2, GPR34, FOXO6, CENPQ, NCAPG, BTF3, DLK1, CENPF, CFTR, STMN1, A4GNT, KIF4A, CACNA2D2, RTN4RL2, LCP2, SLC1A1, BCAN, SLC47A2, DRAXIN, CD40LG, ECRG4, CENPK, MKI67, ADRA2C, CLCN2, STAT4, PARVG, THBS4, BUB1, CIITA, GTSE1, MAOB, PRCP, MYBL1, CCNB2, CENPI, DRC5, TDRD6, NES, FGF22, RASGRF1, VPS37D, ARFGEF3, NUP210L, TUSC1, DEPDC1, NWD2, SDK1, NCAPD3, PCDH7, PITX2, MORN5, XKR9, TM4SF18, TRAIP, IRX2, GUCY1A1, ALS2CL, GAREM1, IGSF6, CD4, ARHGAP15, COL12A1, GRAP2, CNTN1, SMC2, ADCY8, DIAPH3, NDC80, NCAPG2, POLQ, SLC22A3, DHRS12, PMVK, WNK2, ETV4, TNNT3, ABLIM2, PLIN5, PNPLA2, IRS1, AUTS2, SMPD3, PRC1, ASPN, NR4A3, RGS1, AIRIM, CERS1, UBASH3A, SOCS3, HDC, SLC6A4, TYMS, NUSAP1, PROKR2, KIT, KPNA2, KIF15, MYO1A, SRCIN1, SORL1, CENPP, PLK1, DEPDC1B, CUX2, OLFM1, GPR158
Column: 12864_2017_3675_MOESM3_ESM.xlsx-Ross_Heat_Stress_vs_Control-Gene_Name
Caption: In the PCA plot, which visualizes similarity of samples with different groups, **3**  Significant DE genes (FDR < 0.1, |log2FC| < 1) from EdgeR for comparisons between heat stress and thermoneutral groups in Ross 708 and Illinois broilers (XLSX 38 kb)

Paper: PMC5390434
